Paper: PMC12548138
Source: Rummagene, which extracts columns of genes from supplementary tables. Genes are given as human symbols even where the study used another organism, and not in the table's order.

Column: 12896_2025_1030_MOESM1_ESM.xlsx-Table_S1-Table_S1_Differentially_expressed_genes_with_FDR_0_1_as_identified_by_Illumina_sequencing
Genes (35): ACTR1B, ADGRL1, AGPAT1, ARHGAP17, BORCS5, CENPN, CEP170, CNOT10, COX5B, DAXX, DSCAM, DYRK1B, ECH1, EHMT2, F8A3, HLA-A, HMGA2, HNRNPL, HPS5, ID1, LDAF1, LY6E, MOAP1, NOL8, NUP160, OMD, PRRC2A, PTPRK, RASA3, RYBP, SERPINA1, SH3D19, SLC2A6, TM9SF1, VPS53

Column: 12896_2025_1030_MOESM1_ESM.xlsx-Table_S4-Table_S4_Upstream_Regulators_of_the_differentially_expressed_genes_as_identified_by_Ingenuity_pathway_analysis_IPA
Genes (99): ACOX1, ADAMTS13, ADAR, ADH5, ADM2, AP1M1, B2M, BAK1, CD44, CDC73, CDH11, CELA1, CITED2, CLTC, COMP, CTSG, DHCR24, DTX1, DYSF, EIF4E, ERAP1, ERBB4, ERCC6, ETV7, FAS, FBLN5, FOXP3, GBP2, HNF1B, HNF4A, HOXB13, HOXD13, HPS1, IFI30, IFNA2, IFNG, IRF2BP2, KAT2A, KCNJ10, KLF4, MAP2K1, MAPKAP1, MAVS, MMP9, MRTFB, MYBL1, MYCN, N4BP1, NFATC2, NFKBIA, NLRC5, NPC1, PAX6, PIK3C3, PLA2R1, POLDIP2, PSMB9, PTGER4, RAD21L1, RBBP8, RBPJ, RFXANK, RHOJ, RNF2, RPL11, RPL12, RPL15, RPL35A, RPL5, RPS11, RPS12, RPS18, SERPINB3, SERTAD2, SIRT1, SLC7A11, SMAD4, SMC1B, SPOP, STAG3, STAT5B, SUB1, TAP1, TAPBP, TEAD1, TGFB1, THRAP3, TLN1, TRA2B, TREM2, TYK2, UHRF2, ULBP1, VWF, WFS1, ZBED2, ZFHX3, ZNF350, ZNF382
